Paper: PMC10565876 (part 17 of 21)
Gene lists read by software from the paper's tables and supplementary files (Rummagene). Names were converted to human gene symbols, whatever the organism studied; row order is not kept.

Column: mmc5.xlsx-TRPC4AP-Prey
Caption: Supplemental Table S5
Genes (1073): AAK1, AARS1, ABCD3, ABCE1, ABCF1, ABCF2, ABCF3, ABI1, ABL1, ABLIM1, ACACA, ACACB, ACIN1, ACOT1, ACTN1, ACTN4, ADAR, ADD3, ADGRG7, ADNP, AFG2A, AFG3L2, AFTPH, AGFG1, AHCTF1, AHCYL1, AHNAK, AHNAK2, AHSA1, AIMP2, AIP, AKAP1, AKAP12, ALDH3A2, ALDOA, ALMS1, AMPD2, ANAPC1, ANKHD1, ANKHD1-EIF4EBP3, ANKRD17, ANKRD28, ANKRD42, ANKRD52, ANKS1A, ANLN, ANXA1, ANXA2, AP3B1, AP3D1, APBB1, APC, ARAP1, ARCN1, ARF3, ARFGAP1, ARFGAP2, ARFGAP3, ARFIP1, ARFIP2, ARG1, ARHGAP1, ARHGAP21, ARHGAP29, ARHGAP35, ARHGDIA, ARHGEF10, ARHGEF18, ARHGEF28, ARHGEF40, ARPIN, ASAP1, ASCC3, ASNS, ASPSCR1, ATG2B, ATG3, ATP5F1A, ATP5F1B, ATP6V1A, ATXN2, ATXN2L, BAG2, BAG3, BAIAP2, BAZ1A, BAZ1B, BCAR1, BCAS3, BCCIP, BCL2L2, BCL9L, BIRC6, BRAP, BRIP1, BTF3, BUB1B, CACNA1D, CACYBP, CAD, CALB2, CALD1, CALM2, CALML3, CALML5, CAMK4, CAMSAP1, CAMSAP2, CAP1, CAPZA1, CAPZA2, CAPZB, CARMIL1, CARMIL2, CASP14, CASP4, CAST, CBL, CC2D1A, CCDC102A, CCDC124, CCDC25, CCDC43, CCDC50, CCDC6, CCDC85C, CCP110, CCSER2, CCT2, CCT3, CCT6A, CCT8, CD2AP, CDC23, CDC27, CDC37, CDK2, CDK4, CDKAL1, CDKL3, CDR2L, CDV3, CELF1, CEP131, CEP152, CEP170, CEP192, CEP43, CEP44, CEP63, CEP85, CEP97, CFAP36, CFL1, CHD4, CHMP2B, CHMP4B, CHMP5, CHORDC1, CIAPIN1, CIP2A, CKAP5, CLASP1, CLIC1, CLINT1, CLMN, CLTC, CLUH, CNDP2, CNN2, CNN3, CNOT1, CNOT12, COMMD8, COPA, COPB1, COPB2, COPG2, COPRS, COPS3, COPS5, COPS7A, COPZ1, CORO1B, CORO1C, CPNE3, CPSF3, CPSF6, CRABP2, CRACD, CRK, CRKL, CRNN, CROCC, CRYBG2, CRYBG3, CSDE1, CSRP1, CSTB, CSTF2, CSTF2T, CTNNA1, CTNND1, CTPS1, CTSD, CTTN, CTTNBP2NL, CUL4A, CYLD, DARS1, DBN1, DBNL, DCAF4, DCD, DCP1A, DCP1B, DCTN1, DCTN2, DCTN4, DCUN1D1, DDA1, DDB1, DDHD1, DDX10, DDX19A, DDX20, DDX3X, DDX42, DDX43, DDX5, DDX6, DENND4C, DENND5A, DEPDC1B, DFFA, DHX29, DHX9, DIAPH1, DIAPH2, DIP2A, DLG1, DLG5, DLGAP5, DNAAF2, DNAJB1, DNAJC13, DNAJC7, DNM1L, DNMBP, DOCK7, DOK1, DPYSL2, DPYSL3, DPYSL4, DSC1, DSG1, DSG2, DSP, DST, DTX3L, DUSP3, DVL1, DVL2, DVL3, DYNC1H1, DYNC1I2, DYNC1LI1, ECD, ECT2L, EDC4, EDF1, EEF1A1, EEF1A2, EEF1B2, EEF1D, EEF1G, EEF2, EFHD2, EFTUD2, EHBP1, EHBP1L1, EIF2A, EIF2S1, EIF3A, EIF3B, EIF3C, EIF3D, EIF3F, EIF3G, EIF3J, EIF4A1, EIF4B, EIF4ENIF1, EIF4G2, EIF4H, EIF5, EIF5A, EIF5B, ELFN2, ELOC, ELP4, EMD, EML4, ENAH, ENO1, EPB41, EPB41L1, EPHA2, EPRS1, EPS15, EPS15L1, EPS8L2, ERBIN, ERC1, ERC2, ERCC6L, ERH, ESYT1, ETF1, ETFA, EXOC3, EXOC4, EXOSC10, EZR, FAAP20, FABP5, FAM114A1, FAM114A2, FAM120A, FAM193A, FAM50A, FAM91A1, FARSA, FARSB, FASN, FBXO30, FEN1, FERMT2, FHOD1, FKBP3, FKBP4, FLNA, FLNB, FLNC, FMNL1, FN1, FSCN1, FTSJ3, FUBP3, FXR1, G3BP1, G6PD, GAPDH, GAPVD1, GART, GCN1, GEMIN5, GGA3, GIGYF1, GIGYF2, GLMN, GLO1, GLOD4, GMPS, GOLGA2, GPATCH4, GPHN, GPN1, GPRIN1, GRIN2D, GSDME, GSPT1, GSTO1, GTF2E1, GTF3C1, GTF3C4, GTF3C5, GYG1, H1-0, H2AC18, H2BC18, H3-4, H4C1, HAL, HAT1, HAUS6, HBS1L, HCFC1, HDAC2, HDAC5, HDLBP, HERC1, HGS, HINT1, HK1, HLCS, HNRNPA1, HNRNPA2B1, HNRNPA3, HNRNPD, HNRNPDL, HNRNPF, HNRNPK, HNRNPL, HNRNPM, HNRNPR, HNRNPU, HP1BP3, HS1BP3, HSP90AA1, HSP90AB1, HSP90B1, HSPA1A, HSPA4, HSPA5, HSPA8, HSPA9, HSPB1, HSPH1, HUWE1, IBTK, IDE, IFIT3, IFIT5, IFT27, IFT74, IGBP1, IGF2BP2, ILF3, INF2, INKA2, INPP5F, IP6K1, IPO7, IPO8, IRAK1, ISG15, ISY1, ITPRID2, ITSN2, IVL, JMJD1C, JPT1, JUP, KANK2, KARS1, KEAP1, KHSRP, KIAA1217, KIAA1671, KIF11, KIF13B, KIF14, KIF16B, KIF2C, KIF3B, KIF5B, KIFBP, KLC1, KLC2, KNL1, KNTC1, KPLCE, KPNB1, KPRP, KRI1, KRT18, KTN1, LARP1, LARP4, LARS1, LASP1, LBR, LCP1, LDHA, LDHB, LGALS1, LGALS7, LIG1, LIMA1, LIMCH1, LIMD1, LMCD1, LMNA, LMO7, LPP, LRP2, LRRC59, LRRC7, LSG1, LSM14B, LUZP1, LYZ, LZIC, MACF1, MAD2L2, MAGEA4, MAGEB2, MAGED2, MAP1A, MAP1B, MAP2, MAP3K20, MAP4, MAP4K4, MAP4K5, MAP7D3, MAPRE1, MAPT, MAVS, MB21D2, MCCC1, MDC1, MICAL3, MICALL1, MIS18A, MISP, MITF, MKI67, MLH1, MOB3A, MOV10, MRE11, MRTFB, MSN, MSRB3, MTDH, MTHFD1, MTR, MTUS1, MVP, MYH14, MYH9, MYL6, MYLK, MYO1B, MYO1E, MYO6, MYO9B, N4BP1, N4BP2, NAA10, NAA30, NAA35, NAA50, NACA, NANP, NAP1L1, NAP1L4, NAPG, NARS1, NASP, NBAS, NCAPG, NCAPH, NCK1, NCKAP5L, NCOA4, NDC80, NDRG1, NDRG3, NEDD1, NEDD4L, NEDD8, NEK1, NEK9, NELFCD, NES, NEXN, NF1, NF2, NFAT5, NFKB1, NFKB2, NFKBIE, NHLRC2, NIBAN2, NIPBL, NMT1, NOB1, NOL11, NONO, NPLOC4, NPM1, NR3C1, NRBF2, NSF, NSFL1C, NT5C2, NUCLEOLIN, NUDC, NUDCD2, NUDCD3, NUDT2, NUDT5, NUFIP2, NUMB, NUMBL, NUP107, NUP133, NUP214, NUP37, NUP62, NUP88, NUP98, OGA, OLA1, OSBPL11, OSBPL9, OTUD4, OXSR1, PA2G4, PABPC1, PABPC4, PACSIN2, PAGE2, PAICS, PAIP1, PAK2, PALD1, PALLD, PALM2AKAP2, PANX1, PARD3, PARP1, PARP4, PATJ, PATL1, PBK, PC, PCBP1, PCBP2, PCCA, PCCB, PCM1, PCMT1, PCNP, PDAP1, PDCD5, PDCD6IP, PDCL, PDIA6, PDLIM4, PDLIM5, PDLIM7, PEA15, PEAK1, PES1, PEX19, PEX5, PFAS, PFDN2, PFKFB2, PFKM, PFKP, PFN2, PGAM1, PGK1, PGRMC2, PHACTR4, PHAX, PHGDH, PHLDB1, PHLDB2, PIH1D1, PIK3AP1, PIP, PIP4K2C, PKM, PKN2, PKP1, PKP3, PLEC, PLEKHA1, PLEKHA5, PLEKHG3, PLIN3, PLRG1, PLS1, PLS3, PNN, POF1B, POLA1, POLH, POLR2A, POLR2B, PPFIBP1, PPIA, PPID, PPIG, PPL, PPM1B, PPME1, PPP1CA, PPP1R10, PPP1R12A, PPP1R13L, PPP1R18, PPP2R3A, PPP2R5D, PPP5C, PPP6R1, PPP6R3, PRDX1, PRDX4, PRDX6, PREX1, PRKAA1, PRKAB1, PRKDC, PRMT7, PRPF8, PRRC2A, PRRC2C, PRUNE1, PSMC1, PSMC2, PSMC3, PSMD1, PSMD12, PSMD2, PSMD4, PSMD8, PSME2, PTK2, PTPN1, PTPN11, PTPN12, PTPN23, PUF60, PUS7, PXN, PYGL, PYM1, QKI, R3HCC1L, RAB11FIP1, RAB11FIP5, RAB1A, RACK1, RAD18, RAF1, RAI14, RAN, RANBP1, RANBP2, RANGAP1, RAPGEF6, RAPH1, RARS1, RASSF5, RBBP7, RBM11, RDX, RELA, REPS1, RFC4, RIC8A, RICTOR, RIPK2, RNF214, ROCK1, RPAP2, RPAP3, RPL13, RPL14, RPL15, RPL17, RPL18, RPL18A, RPL19, RPL24, RPL29, RPL4, RPL6, RPL7A, RPL8, RPLP0, RPLP2, RPS16, RPS2, RPS20, RPS21, RPS23, RPS24, RPS3A, RPS6, RPS6KA1, RPS8, RPSA, RPUSD2, RRBP1, RRM2, RTCB, RTN4, RUVBL1, RUVBL2, S100A10, S100A11, S100A14, S100A16, S100A7, S100A7A, S100A8, S100A9, S100Z, SAP30BP, SART1, SBNO1, SCFD1, SDCBP, SEC16A, SEC24B, SEC31A, SERBP1, SERPINB12, SERPINB3, SETX, SF1, SF3B1, SF3B2, SF3B3, SFN, SFSWAP, SH3BP5L, SH3D19, SH3GL1, SH3KBP1, SH3PXD2B, SH3RF1, SHC1, SHROOM1, SHROOM2, SHROOM3, SHTN1, SIN3B, SIPA1, SIPA1L1, SKA3, SLAIN2, SLC25A5, SLC3A2, SLK, SMAP1, SMARCE1, SMCR8, SMG7, SMG9, SNAP23, SNAP29, SND1, SNRNP200, SNRPA1, SNW1, SNX1, SNX2, SNX27, SNX4, SNX5, SNX6, SNX9, SON, SOX6, SPAG1, SPAG5, SPART, SPATS2L, SPC24, SPRR3, SPTAN1, SPTBN1, SQSTM1, SRP54, SRP68, SRP72, SRRM1, SRRM2, SRSF11, SSH1, SSH3, ST13, STAM, STAM2, STAMBP, STAT1, STAT2, STAT3, STAU1, STAU2, STBD1, STEAP3, STIP1, STK10, STK38, STMN1, STRAP, STRN, STRN3, STRN4, STUB1, STX10, STX5, STXBP4, SUB1, SUGT1, SUSD1, SWAP70, SYNE1, SYNJ1, SYNJ2, SYNPO, SYNRG, TAB2, TACC1, TACC3, TAF3, TAF7, TAGLN, TAGLN2, TANC1, TANGO6, TASOR, TASOR2, TBC1D15, TBC1D2, TBC1D5, TBC1D8, TBCE, TCHP, TCOF1, TCP1, TEX10, TEX2, TFCP2, TFE3, TFIP11, TGM1, TGM3, THRAP3, TIPRL, TJP1, TLN1, TMOD3, TMPO, TMSB4X, TNIP1, TNRC6B, TNS3, TOMM34, TOX4, TP53BP1, TP53BP2, TPD52, TPD52L2, TPM3, TPR, TRIM25, TRIM28, TRIM56, TRIO, TRIP4, TRIP6, TRPC4AP, TSC1, TTC1, TTC12, TTC4, TTC9C, TTF2, TTI1, TUBA1B, TUBA1C, TUBA3E, TUBB, TUBB3, TWF1, TWF2, TXLNA, TXN, TXNDC9, TXNL1, TXNRD1, TYMS, U2SURP, UACA, UBA1, UBA6, UBAP1, UBAP2, UBAP2L, UBC, UBE2M, UBE2O, UBE2V1, UBE3A, UBXN4, UFD1, UNC45A, UPF1, URI1, USO1, USP10, USP13, USP14, USP15, USP24, USP47, USP5, UTRN, VAPB, VARS1, VASP, VCL, VCP, VCPIP1, VDAC2, VIM, VPS13C, VPS16, VPS33B, VPS54, VPS72, VPS8, VRK2, WAC, WAPL, WARS1, WASF2, WASHC2C, WASHC5, WBP11, WDHD1, WDR36, WDR43, WDR44, WIPI1, WIPI2, WNK1, WWOX, XIAP, XRN1, YAP1, YARS1, YEATS2, YKT6, YLPM1, YTHDC2, YTHDF1, YTHDF2, YWHAE, YWHAZ, ZBTB21, ZBTB33, ZC2HC1A, ZC3H14, ZC3H15, ZC3H7A, ZC3HAV1, ZFAND4, ZFC3H1, ZFR, ZG16B, ZGRF1, ZMYM4, ZNF148, ZNF185, ZNF280C, ZNF451, ZNF598, ZNF638, ZSCAN21, ZW10, ZYX

Column: mmc5.xlsx-TRPC4AP-PreyGene
Caption: Supplemental Table S5
Genes (1072): AAK1, AARS1, ABCD3, ABCE1, ABCF1, ABCF2, ABCF3, ABI1, ABL1, ABLIM1, ACACA, ACACB, ACIN1, ACOT1, ACTN1, ACTN4, ADAR, ADD3, ADGRG7, ADNP, AFG2A, AFG3L2, AFTPH, AGFG1, AHCTF1, AHCYL1, AHNAK, AHNAK2, AHSA1, AIMP2, AIP, AKAP1, AKAP12, ALDH3A2, ALDOA, ALMS1, AMPD2, ANAPC1, ANKHD1, ANKRD17, ANKRD28, ANKRD42, ANKRD52, ANKS1A, ANLN, ANXA1, ANXA2, AP3B1, AP3D1, APBB1, APC, ARAP1, ARCN1, ARF3, ARFGAP1, ARFGAP2, ARFGAP3, ARFIP1, ARFIP2, ARG1, ARHGAP1, ARHGAP21, ARHGAP29, ARHGAP35, ARHGDIA, ARHGEF10, ARHGEF18, ARHGEF28, ARHGEF40, ARPIN, ASAP1, ASCC3, ASNS, ASPSCR1, ATG2B, ATG3, ATP5F1A, ATP5F1B, ATP6V1A, ATXN2, ATXN2L, BAG2, BAG3, BAIAP2, BAZ1A, BAZ1B, BCAR1, BCAS3, BCCIP, BCL2L2, BCL9L, BIRC6, BRAP, BRIP1, BTF3, BUB1B, CACNA1D, CACYBP, CAD, CALB2, CALD1, CALM2, CALML3, CALML5, CAMK4, CAMSAP1, CAMSAP2, CAP1, CAPZA1, CAPZA2, CAPZB, CARMIL1, CARMIL2, CASP14, CASP4, CAST, CBL, CC2D1A, CCDC102A, CCDC124, CCDC25, CCDC43, CCDC50, CCDC6, CCDC85C, CCP110, CCSER2, CCT2, CCT3, CCT6A, CCT8, CD2AP, CDC23, CDC27, CDC37, CDK2, CDK4, CDKAL1, CDKL3, CDR2L, CDV3, CELF1, CEP131, CEP152, CEP170, CEP192, CEP43, CEP44, CEP63, CEP85, CEP97, CFAP36, CFL1, CHD4, CHMP2B, CHMP4B, CHMP5, CHORDC1, CIAPIN1, CIP2A, CKAP5, CLASP1, CLIC1, CLINT1, CLMN, CLTC, CLUH, CNDP2, CNN2, CNN3, CNOT1, CNOT12, COMMD8, COPA, COPB1, COPB2, COPG2, COPRS, COPS3, COPS5, COPS7A, COPZ1, CORO1B, CORO1C, CPNE3, CPSF3, CPSF6, CRABP2, CRACD, CRK, CRKL, CRNN, CROCC, CRYBG2, CRYBG3, CSDE1, CSRP1, CSTB, CSTF2, CSTF2T, CTNNA1, CTNND1, CTPS1, CTSD, CTTN, CTTNBP2NL, CUL4A, CYLD, DARS1, DBN1, DBNL, DCAF4, DCD, DCP1A, DCP1B, DCTN1, DCTN2, DCTN4, DCUN1D1, DDA1, DDB1, DDHD1, DDX10, DDX19A, DDX20, DDX3X, DDX42, DDX43, DDX5, DDX6, DENND4C, DENND5A, DEPDC1B, DFFA, DHX29, DHX9, DIAPH1, DIAPH2, DIP2A, DLG1, DLG5, DLGAP5, DNAAF2, DNAJB1, DNAJC13, DNAJC7, DNM1L, DNMBP, DOCK7, DOK1, DPYSL2, DPYSL3, DPYSL4, DSC1, DSG1, DSG2, DSP, DST, DTX3L, DUSP3, DVL1, DVL2, DVL3, DYNC1H1, DYNC1I2, DYNC1LI1, ECD, ECT2L, EDC4, EDF1, EEF1A1, EEF1A2, EEF1B2, EEF1D, EEF1G, EEF2, EFHD2, EFTUD2, EHBP1, EHBP1L1, EIF2A, EIF2S1, EIF3A, EIF3B, EIF3C, EIF3D, EIF3F, EIF3G, EIF3J, EIF4A1, EIF4B, EIF4ENIF1, EIF4G2, EIF4H, EIF5, EIF5A, EIF5B, ELFN2, ELOC, ELP4, EMD, EML4, ENAH, ENO1, EPB41, EPB41L1, EPHA2, EPRS1, EPS15, EPS15L1, EPS8L2, ERBIN, ERC1, ERC2, ERCC6L, ERH, ESYT1, ETF1, ETFA, EXOC3, EXOC4, EXOSC10, EZR, FAAP20, FABP5, FAM114A1, FAM114A2, FAM120A, FAM193A, FAM50A, FAM91A1, FARSA, FARSB, FASN, FBXO30, FEN1, FERMT2, FHOD1, FKBP3, FKBP4, FLNA, FLNB, FLNC, FMNL1, FN1, FSCN1, FTSJ3, FUBP3, FXR1, G3BP1, G6PD, GAPDH, GAPVD1, GART, GCN1, GEMIN5, GGA3, GIGYF1, GIGYF2, GLMN, GLO1, GLOD4, GMPS, GOLGA2, GPATCH4, GPHN, GPN1, GPRIN1, GRIN2D, GSDME, GSPT1, GSTO1, GTF2E1, GTF3C1, GTF3C4, GTF3C5, GYG1, H1-0, H2AC18, H2BC18, H3-4, H4C1, HAL, HAT1, HAUS6, HBS1L, HCFC1, HDAC2, HDAC5, HDLBP, HERC1, HGS, HINT1, HK1, HLCS, HNRNPA1, HNRNPA2B1, HNRNPA3, HNRNPD, HNRNPDL, HNRNPF, HNRNPK, HNRNPL, HNRNPM, HNRNPR, HNRNPU, HP1BP3, HS1BP3, HSP90AA1, HSP90AB1, HSP90B1, HSPA1A, HSPA4, HSPA5, HSPA8, HSPA9, HSPB1, HSPH1, HUWE1, IBTK, IDE, IFIT3, IFIT5, IFT27, IFT74, IGBP1, IGF2BP2, ILF3, INF2, INKA2, INPP5F, IP6K1, IPO7, IPO8, IRAK1, ISG15, ISY1, ITPRID2, ITSN2, IVL, JMJD1C, JPT1, JUP, KANK2, KARS1, KEAP1, KHSRP, KIAA1217, KIAA1671, KIF11, KIF13B, KIF14, KIF16B, KIF2C, KIF3B, KIF5B, KIFBP, KLC1, KLC2, KNL1, KNTC1, KPLCE, KPNB1, KPRP, KRI1, KRT18, KTN1, LARP1, LARP4, LARS1, LASP1, LBR, LCP1, LDHA, LDHB, LGALS1, LGALS7, LIG1, LIMA1, LIMCH1, LIMD1, LMCD1, LMNA, LMO7, LPP, LRP2, LRRC59, LRRC7, LSG1, LSM14B, LUZP1, LYZ, LZIC, MACF1, MAD2L2, MAGEA4, MAGEB2, MAGED2, MAP1A, MAP1B, MAP2, MAP3K20, MAP4, MAP4K4, MAP4K5, MAP7D3, MAPRE1, MAPT, MAVS, MB21D2, MCCC1, MDC1, MICAL3, MICALL1, MIS18A, MISP, MITF, MKI67, MLH1, MOB3A, MOV10, MRE11, MRTFB, MSN, MSRB3, MTDH, MTHFD1, MTR, MTUS1, MVP, MYH14, MYH9, MYL6, MYLK, MYO1B, MYO1E, MYO6, MYO9B, N4BP1, N4BP2, NAA10, NAA30, NAA35, NAA50, NACA, NANP, NAP1L1, NAP1L4, NAPG, NARS1, NASP, NBAS, NCAPG, NCAPH, NCK1, NCKAP5L, NCOA4, NDC80, NDRG1, NDRG3, NEDD1, NEDD4L, NEDD8, NEK1, NEK9, NELFCD, NES, NEXN, NF1, NF2, NFAT5, NFKB1, NFKB2, NFKBIE, NHLRC2, NIBAN2, NIPBL, NMT1, NOB1, NOL11, NONO, NPLOC4, NPM1, NR3C1, NRBF2, NSF, NSFL1C, NT5C2, NUCLEOLIN, NUDC, NUDCD2, NUDCD3, NUDT2, NUDT5, NUFIP2, NUMB, NUMBL, NUP107, NUP133, NUP214, NUP37, NUP62, NUP88, NUP98, OGA, OLA1, OSBPL11, OSBPL9, OTUD4, OXSR1, PA2G4, PABPC1, PABPC4, PACSIN2, PAGE2, PAICS, PAIP1, PAK2, PALD1, PALLD, PALM2AKAP2, PANX1, PARD3, PARP1, PARP4, PATJ, PATL1, PBK, PC, PCBP1, PCBP2, PCCA, PCCB, PCM1, PCMT1, PCNP, PDAP1, PDCD5, PDCD6IP, PDCL, PDIA6, PDLIM4, PDLIM5, PDLIM7, PEA15, PEAK1, PES1, PEX19, PEX5, PFAS, PFDN2, PFKFB2, PFKM, PFKP, PFN2, PGAM1, PGK1, PGRMC2, PHACTR4, PHAX, PHGDH, PHLDB1, PHLDB2, PIH1D1, PIK3AP1, PIP, PIP4K2C, PKM, PKN2, PKP1, PKP3, PLEC, PLEKHA1, PLEKHA5, PLEKHG3, PLIN3, PLRG1, PLS1, PLS3, PNN, POF1B, POLA1, POLH, POLR2A, POLR2B, PPFIBP1, PPIA, PPID, PPIG, PPL, PPM1B, PPME1, PPP1CA, PPP1R10, PPP1R12A, PPP1R13L, PPP1R18, PPP2R3A, PPP2R5D, PPP5C, PPP6R1, PPP6R3, PRDX1, PRDX4, PRDX6, PREX1, PRKAA1, PRKAB1, PRKDC, PRMT7, PRPF8, PRRC2A, PRRC2C, PRUNE1, PSMC1, PSMC2, PSMC3, PSMD1, PSMD12, PSMD2, PSMD4, PSMD8, PSME2, PTK2, PTPN1, PTPN11, PTPN12, PTPN23, PUF60, PUS7, PXN, PYGL, PYM1, QKI, R3HCC1L, RAB11FIP1, RAB11FIP5, RAB1A, RACK1, RAD18, RAF1, RAI14, RAN, RANBP1, RANBP2, RANGAP1, RAPGEF6, RAPH1, RARS1, RASSF5, RBBP7, RBM11, RDX, RELA, REPS1, RFC4, RIC8A, RICTOR, RIPK2, RNF214, ROCK1, RPAP2, RPAP3, RPL13, RPL14, RPL15, RPL17, RPL18, RPL18A, RPL19, RPL24, RPL29, RPL4, RPL6, RPL7A, RPL8, RPLP0, RPLP2, RPS16, RPS2, RPS20, RPS21, RPS23, RPS24, RPS3A, RPS6, RPS6KA1, RPS8, RPSA, RPUSD2, RRBP1, RRM2, RTCB, RTN4, RUVBL1, RUVBL2, S100A10, S100A11, S100A14, S100A16, S100A7, S100A7A, S100A8, S100A9, S100Z, SAP30BP, SART1, SBNO1, SCFD1, SDCBP, SEC16A, SEC24B, SEC31A, SERBP1, SERPINB12, SERPINB3, SETX, SF1, SF3B1, SF3B2, SF3B3, SFN, SFSWAP, SH3BP5L, SH3D19, SH3GL1, SH3KBP1, SH3PXD2B, SH3RF1, SHC1, SHROOM1, SHROOM2, SHROOM3, SHTN1, SIN3B, SIPA1, SIPA1L1, SKA3, SLAIN2, SLC25A5, SLC3A2, SLK, SMAP1, SMARCE1, SMCR8, SMG7, SMG9, SNAP23, SNAP29, SND1, SNRNP200, SNRPA1, SNW1, SNX1, SNX2, SNX27, SNX4, SNX5, SNX6, SNX9, SON, SOX6, SPAG1, SPAG5, SPART, SPATS2L, SPC24, SPRR3, SPTAN1, SPTBN1, SQSTM1, SRP54, SRP68, SRP72, SRRM1, SRRM2, SRSF11, SSH1, SSH3, ST13, STAM, STAM2, STAMBP, STAT1, STAT2, STAT3, STAU1, STAU2, STBD1, STEAP3, STIP1, STK10, STK38, STMN1, STRAP, STRN, STRN3, STRN4, STUB1, STX10, STX5, STXBP4, SUB1, SUGT1, SUSD1, SWAP70, SYNE1, SYNJ1, SYNJ2, SYNPO, SYNRG, TAB2, TACC1, TACC3, TAF3, TAF7, TAGLN, TAGLN2, TANC1, TANGO6, TASOR, TASOR2, TBC1D15, TBC1D2, TBC1D5, TBC1D8, TBCE, TCHP, TCOF1, TCP1, TEX10, TEX2, TFCP2, TFE3, TFIP11, TGM1, TGM3, THRAP3, TIPRL, TJP1, TLN1, TMOD3, TMPO, TMSB4X, TNIP1, TNRC6B, TNS3, TOMM34, TOX4, TP53BP1, TP53BP2, TPD52, TPD52L2, TPM3, TPR, TRIM25, TRIM28, TRIM56, TRIO, TRIP4, TRIP6, TRPC4AP, TSC1, TTC1, TTC12, TTC4, TTC9C, TTF2, TTI1, TUBA1B, TUBA1C, TUBA3E, TUBB, TUBB3, TWF1, TWF2, TXLNA, TXN, TXNDC9, TXNL1, TXNRD1, TYMS, U2SURP, UACA, UBA1, UBA6, UBAP1, UBAP2, UBAP2L, UBC, UBE2M, UBE2O, UBE2V1, UBE3A, UBXN4, UFD1, UNC45A, UPF1, URI1, USO1, USP10, USP13, USP14, USP15, USP24, USP47, USP5, UTRN, VAPB, VARS1, VASP, VCL, VCP, VCPIP1, VDAC2, VIM, VPS13C, VPS16, VPS33B, VPS54, VPS72, VPS8, VRK2, WAC, WAPL, WARS1, WASF2, WASHC2C, WASHC5, WBP11, WDHD1, WDR36, WDR43, WDR44, WIPI1, WIPI2, WNK1, WWOX, XIAP, XRN1, YAP1, YARS1, YEATS2, YKT6, YLPM1, YTHDC2, YTHDF1, YTHDF2, YWHAE, YWHAZ, ZBTB21, ZBTB33, ZC2HC1A, ZC3H14, ZC3H15, ZC3H7A, ZC3HAV1, ZFAND4, ZFC3H1, ZFR, ZG16B, ZGRF1, ZMYM4, ZNF148, ZNF185, ZNF280C, ZNF451, ZNF598, ZNF638, ZSCAN21, ZW10, ZYX

Column: mmc5.xlsx-TRO1AIP2-Prey; mmc5.xlsx-TRO1AIP2-PreyGene
Caption: Supplemental Table S5
Genes (1010): A2ML1, AAK1, AARS1, ABCA13, ABCA7, ABCD3, ABCF2, ABCF3, ABI1, ABLIM1, ACACA, ACACB, ACIN1, ACOT1, ACTBL2, ACTN1, ACTN4, ACTR3, ADAR, ADD3, ADNP, AFG3L2, AHCTF1, AHCY, AHCYL1, AHNAK, AHNAK2, AHSA1, AIP, AKAP1, AKAP12, AKAP4, ALDH3A2, ALDOA, ALMS1, ALOX12B, ANKHD1, ANKRD17, ANKRD28, ANKRD52, ANKRD62, ANKS1A, ANLN, ANXA1, ANXA2, ANXA5, AP3B1, APC, ARAP1, ARCN1, ARF3, ARFGAP1, ARFGAP3, ARG1, ARHGAP1, ARHGAP29, ARL3, ARL6IP4, ARPC2, ARPC3, ARPC4, ARPIN, ASAP1, ASCC3, ASNS, ATG2B, ATG3, ATP5F1A, ATP5F1B, ATP6V1A, ATP6V1B2, ATXN2L, ATXN3, BAG2, BAG3, BAIAP2, BAZ1B, BCAP31, BCAS3, BLMH, BRAP, BRCA1, BRD4, BRIP1, BTBD3, BTN3A3, BUB1B, BUB3, CACYBP, CAD, CALD1, CALM2, CALML3, CALML5, CAMSAP1, CAND1, CAP1, CAPN1, CAPZA1, CAPZB, CASP14, CAST, CBL, CCDC25, CCDC43, CCDC47, CCDC50, CCDC85C, CCNG1, CCNT1, CCP110, CCT2, CCT3, CCT4, CCT5, CCT6A, CCT7, CCT8, CD2AP, CDC23, CDC37, CDV3, CEP112, CEP131, CEP170, CEP63, CEP97, CFL1, CHAMP1, CHD1L, CHD4, CHD9, CHMP5, CHORDC1, CIAPIN1, CIP2A, CKAP4, CKAP5, CLASP2, CLIC1, CLINT1, CLMN, CLTC, CLTCL1, CNDP2, CNN2, CNN3, CNOT12, COIL, COL4A1, COMMD8, COPA, COPB1, COPB2, COPG1, COPG2, COPRS, COPS3, COPS5, COPS7A, COPS7B, COPZ1, CORO1B, CORO1C, CPA4, CPNE3, CPSF3, CPSF6, CRABP2, CRACD, CRK, CRKL, CRNN, CROCC, CRYBG2, CRYBG3, CSDE1, CSE1L, CSRP1, CST4, CSTB, CSTF2, CSTF2T, CTIF, CTNNA1, CTNND1, CTPS1, CTSB, CTSC, CTSD, CTTN, CTTNBP2, CUL4A, CYLD, DBN1, DBNL, DCD, DCP1A, DCP1B, DCTN1, DCTN2, DCUN1D1, DDB1, DDHD1, DDX18, DDX20, DDX3X, DDX4, DDX42, DDX5, DDX6, DHRS2, DHX15, DHX29, DHX36, DHX9, DLG1, DLG5, DLGAP5, DNAAF2, DNAH6, DNAJA1, DNAJB1, DNAJC13, DNAJC28, DNAJC7, DNM1L, DNMBP, DNMT1, DOCK9, DOK1, DPYSL2, DPYSL3, DPYSL4, DSC1, DSC3, DSG1, DSG2, DSP, DTX3L, DVL1, DVL2, DVL3, DYNC1H1, DYNC1LI1, DYNLL1, ECD, ECM1, ECT2L, EDC4, EEF1A1, EEF1A2, EEF1B2, EEF1D, EEF1G, EEF2, EFHD2, EHBP1, EHMT2, EIF2A, EIF2S1, EIF3A, EIF3B, EIF3D, EIF3F, EIF3G, EIF3M, EIF4A1, EIF4B, EIF4ENIF1, EIF4G2, EIF4H, EIF5, EIF5A, EIF5B, ELAC2, ELP4, EMD, EML4, EMSY, ENAH, ENO1, ENOX2, EPB41, EPHA2, EPPK1, EPRS1, EPS15, EPS15L1, EPS8L2, ERBIN, ERC1, ERCC5, ERCC6L, ESYT1, ETF1, EVPL, EXOSC10, EZR, FAAP20, FABP5, FAM107B, FAM114A2, FAM91A1, FARSB, FASN, FEN1, FERMT2, FHL1, FHOD1, FKBP4, FLNA, FLNB, FLNC, FMNL1, FSCN1, FTSJ3, FUBP3, FXR1, G3BP1, G6PD, GANAB, GAPDH, GART, GCN1, GDI2, GEMIN5, GGA3, GIGYF2, GLMN, GLUL, GMPS, GOLGA6L2, GPHN, GPI, GPN1, GPRIN1, GSDMA, GSDME, GSPT1, GSTP1, GTF2A1, GTF3C5, GUCY2F, GYG1, H1-0, H1-4, H2AC12, H2BC13, H2BC3, H4C1, HAL, HARS2, HAUS6, HBB, HBS1L, HCFC1, HDAC2, HDLBP, HEATR1, HERC1, HGS, HINT1, HLCS, HMGB1, HNRNPA1, HNRNPA2B1, HNRNPA3, HNRNPD, HNRNPDL, HNRNPF, HNRNPK, HNRNPL, HNRNPM, HNRNPR, HNRNPU, HS1BP3, HSD17B4, HSP90AA1, HSP90AB1, HSP90B1, HSPA1A, HSPA4, HSPA5, HSPA8, HSPA9, HSPB1, HSPD1, HSPH1, IBTK, IDE, IDH1, IFI16, IFIT5, IFT74, IGBP1, IGF2BP2, ILF3, INKA2, INPP5F, INTS4, IP6K1, IPO5, IPO7, IQGAP1, IRAG1, IRAK1, IST1, ITPRID2, IVL, JMJD1C, JPT1, JUP, KANK2, KARS1, KEAP1, KHSRP, KIAA1143, KIAA1217, KIAA1671, KIF11, KIF13B, KIF23, KIF5B, KIFBP, KLC1, KLK10, KNTC1, KPLCE, KPNB1, KPRP, KRT18, KTN1, LARP1, LARS1, LAS1L, LASP1, LBR, LCP1, LDHA, LDHB, LEMD3, LENG8, LGALS1, LGALS3, LGALS7, LIMA1, LIMCH1, LINGO4, LMNA, LPP, LRP1, LRPPRC, LRRC40, LRRC59, LRRC7, LRTM3, LSG1, LSM14B, LUZP1, LYZ, LZIC, MACF1, MAD2L2, MAGEA4, MAGEB2, MAGED2, MAN1C1, MAP1B, MAP3K20, MAP4, MAP4K5, MAST4, MATR3, MB21D2, MCCC1, MCM4, MDH1, MDN1, MFAP1, MGA, MICAL3, MIF, MISP, MITF, MKI67, MLH1, MOV10L1, MRE11, MRTFB, MSN, MSRB3, MTHFD1, MTR, MVP, MYH14, MYH8, MYH9, MYL12B, MYL6, MYO1B, MYO1E, MYO6, MYOF, N4BP1, N4BP2, NAA10, NAA35, NACA, NACC1, NAMPT, NANP, NAP1L1, NAP1L4, NARS1, NASP, NCAPH, NCCRP1, NCK1, NDRG1, NEDD4L, NEDD8, NEK9, NELFCD, NES, NF2, NFAT5, NFKBIE, NHLRC2, NIBAN2, NID1, NMT1, NOB1, NONO, NPEPPS, NPLOC4, NPM1, NR3C1, NSFL1C, NUCLEOLIN, NUDC, NUDCD2, NUDCD3, NUDT5, NUFIP2, NUMA1, NUMB, NUMBL, NUP214, NUP50, NUP88, NUP98, OGA, ORC2, OTOF, P4HB, PA2G4, PABPC1, PABPC4, PAGE2, PAICS, PAK2, PALLD, PALM2AKAP2, PAPOLA, PARD3, PARP1, PATL1, PBK, PC, PCBP1, PCBP2, PCCA, PCCB, PCM1, PCNP, PCNT, PDAP1, PDCD5, PDCD6IP, PDIA3, PDIA6, PDLIM4, PDLIM5, PDLIM7, PDZRN3, PEA15, PEPD, PES1, PEX5, PFAS, PFDN2, PFDN5, PFKP, PFN1, PFN2, PGAM1, PGK1, PGRMC2, PHACTR4, PHAX, PHGDH, PIH1D1, PIP, PKM, PKP1, PLAA, PLEC, PLEKHA5, PLEKHG7, PLEKHS1, PLIN3, PLRG1, PLS1, PLS3, PNN, POF1B, POLA1, POLR2B, PPFIBP1, PPIA, PPIB, PPID, PPIG, PPL, PPME1, PPP1CA, PPP1CB, PPP1R12A, PPP1R13L, PPP2R3A, PPP5C, PPP6R1, PPP6R3, PRDX1, PRDX2, PRDX3, PRDX4, PRDX6, PRKAA1, PRKDC, PRMT1, PRMT7, PRPF8, PRRC1, PRRC2A, PRRC2C, PSMA4, PSMA6, PSMC1, PSMC2, PSMD1, PSMD12, PSMD14, PSMD2, PSMD3, PSMD4, PSMD8, PSME2, PSPC1, PTBP1, PTK2, PTPN1, PTPN11, PTPN12, PTPN23, PUF60, PUS7, PXN, PYGL, R3HCC1L, RAB11A, RAB11FIP5, RAB7A, RACK1, RAF1, RAI14, RAN, RANBP1, RANBP2, RANBP3, RANGAP1, RAPH1, RARS1, RBL1, RBM10, RBM11, RBM39, RBM5, RBMS2, RCC2, RDX, RECQL, REPS1, RFX5, RIC8A, RIPK2, RNASE7, ROR1, RPAP3, RPL10, RPL10A, RPL11, RPL12, RPL13, RPL13A, RPL14, RPL15, RPL17, RPL18, RPL18A, RPL19, RPL24, RPL26, RPL27, RPL27A, RPL30, RPL4, RPL6, RPL7, RPL7A, RPL8, RPL9, RPLP0, RPLP2, RPN1, RPRD2, RPS12, RPS15A, RPS16, RPS2, RPS20, RPS21, RPS23, RPS3, RPS3A, RPS4X, RPS6, RPS8, RPS9, RPSA, RRBP1, RTCB, RTN4, RUVBL1, RUVBL2, S100A10, S100A11, S100A14, S100A16, S100A7, S100A7A, S100A8, S100A9, SACM1L, SAFB, SAP130, SAP30BP, SART1, SART3, SBNO1, SBSN, SCAF4, SDCBP, SEC16A, SEC31A, SEMA4D, SERBP1, SERPINB1, SERPINB12, SERPINB3, SERPINB4, SERPINB5, SET, SETX, SF1, SF3A1, SF3B1, SF3B2, SF3B3, SFN, SFPQ, SH3BP5L, SH3KBP1, SH3PXD2B, SHC1, SIN3B, SIPA1L1, SKA3, SKIC2, SLAIN2, SLC25A3, SLC25A5, SLC3A2, SLK, SMAP1, SMARCA5, SMARCAD1, SMC3, SMCR8, SMPD4, SMTNL2, SNAP29, SND1, SNRPA1, SNRPD3, SNW1, SNX1, SNX2, SNX4, SNX5, SNX6, SNX9, SON, SOX9, SP140L, SPAG5, SPART, SPRR3, SPTAN1, SPTBN1, SQSTM1, SRP54, SRP68, SRP72, SRRM1, SRRM2, SRSF11, SRSF3, SSH3, ST7, STAM, STAM2, STAMBP, STARD13, STAT1, STAT2, STAT3, STAU1, STAU2, STBD1, STEAP3, STIP1, STK38, STMN1, STRAP, STRN, STRN3, SUB1, SUGP1, SUGP2, SUGT1, SULT2B1, SURF4, SUSD1, SWAP70, SYAP1, SYNE1, SYNJ2, SYNPO, SZRD1, TACC3, TAF2, TAF7, TAGLN, TAGLN2, TALDO1, TANC2, TANGO6, TARDBP, TASOR, TBC1D15, TBC1D8, TBCE, TBK1, TCERG1, TCHP, TCOF1, TCP1, TDP2, TDRD7, TEAD3, TFCP2, TFIP11, TGM1, TGM3, THOC2, THRAP3, TICRR, TIPRL, TJP1, TKT, TLN1, TM2D3, TMEM33, TMOD3, TMPO, TMSB10, TMSB4X, TNS3, TOLLIP, TOMM34, TOR1AIP2, TOX4, TPD52, TPD52L2, TPH2, TPM3, TPP1, TPR, TPT1, TREX2, TRIM25, TRIM28, TRIM29, TRIM56, TRIP6, TRPC4AP, TTC1, TTC28, TTC4, TTC9C, TTF2, TTI1, TUBA1C, TUBA3E, TUBA4A, TUBB, TUBB2B, TUBB3, TUFM, TWF1, TWF2, TXN, TXNDC9, TXNL1, TXNRD1, TYMP, UBA1, UBAP1, UBAP2, UBAP2L, UBC, UBE2M, UBE2O, UBE2V1, UBFD1, UBR1, UBXN7, UFD1, UNC45A, UQCRC1, URI1, USP14, USP15, USP24, USP5, USP9Y, VAPA, VAPB, VARS1, VCL, VCP, VCPIP1, VDAC1, VDAC2, VIM, VPS13C, VPS72, VRK2, WAPL, WARS1, WASF2, WASHC2C, WBP11, WDR1, WDR43, WDR70, WIPI1, WIPI2, WWOX, XAB2, XPO5, XRCC5, XRCC6, XRN1, YAP1, YKT6, YLPM1, YTHDF1, YTHDF2, YWHAE, YWHAZ, ZBTB21, ZBTB33, ZC3H14, ZC3H7A, ZC3HAV1, ZFR, ZG16B, ZGRF1, ZMYM4, ZNF185, ZNF280C, ZNF281, ZNF451, ZNF638, ZSCAN21, ZW10, ZYX

Column: mmc5.xlsx-VPRBP-Prey; mmc5.xlsx-VPRBP-PreyGene
Caption: Supplemental Table S5
Genes (92): ACACA, AHCTF1, AHNAK, AHNAK2, ANXA2, ATP5F1B, BAZ1B, BBS4, CALD1, CCDC88A, CCT8, CD2AP, CKAP5, CLTC, CORO1B, CRKL, CTTN, DBN1, DCAF1, DDX3X, DDX5, EEF1A1, EEF1D, EFHD2, EIF4B, EIF4G1, EPB41L2, EPB41L3, EPRS1, FASN, FLNA, FLNC, GCN1, GIGYF2, GRK2, H1-4, H3C1, H4C1, HCFC1, HNRNPF, HNRNPK, HNRNPL, HSP90AB1, HSPA1A, HSPA5, HSPA8, HSPH1, KRT18, LARP1, LGALS1, LIMA1, LUZP1, MAN1C1, MAP4, MAZ, MCCC1, MKI67, MRE11, MRTFB, MYH9, NHLH1, NONO, NUDC, NUP214, PC, PCCA, PDLIM4, PLEC, PNN, PRDX1, PREX1, RANBP2, RRBP1, SAP30BP, SEPTIN9, SLC25A5, SLC35A2, SLC3A2, SON, SOX1, SRP68, SRSF7, SYNPO, TCERG1, TLN1, TOX4, TPR, TUBA1B, TXNDC11, UBC, VDAC2, VIM

Column: mmc5.xlsx-WDR5B-Prey
Caption: Supplemental Table S5
Genes (393): AAK1, ABCA12, ABCA13, ABCF2, ABLIM1, ABR, ACACA, ACACB, ACOT1, ACTN1, ADAMTS12, AHNAK, AHNAK2, AHSA1, AKAP4, ALMS1, ANKRD17, ANKRD52, ANXA1, ANXA2, ARF3, ARFGAP1, ARFGAP3, ARHGAP12, ARHGAP29, ARID1A, ARNT, ARPC4, ARPIN, ATP5F1B, ATP6V1A, ATXN2L, BAG3, BCL9L, BPTF, BSN, BUB1B, CACYBP, CALD1, CAMSAP1, CAPZB, CCT2, CCT6A, CCT8, CD2AP, CDC37, CDV3, CEP170, CEP170B, CFL1, CHORDC1, CIAPIN1, CIP2A, CKAP5, CLINT1, CLIP1, COPB1, COPG2, COPS5, CORO1B, CPNE3, CPSF3, CRK, CRKL, CROCC, CRYBG2, CSDE1, CSE1L, CSTF2, CSTF2T, CTPS1, CTTN, CUL2, DBN1, DCD, DCP1A, DDX3X, DDX5, DEK, DHX29, DHX32, DLG5, DLGAP5, DNAJB1, DNMBP, DPYSL2, DPYSL3, DPYSL4, DRC3, DSG1, DSG2, DSP, DVL2, DVL3, ECD, EEF1A1, EEF1A2, EEF1B2, EEF1D, EEF2, EFHD2, EIF2A, EIF2S1, EIF3F, EIF4A1, EIF4B, EIF4ENIF1, EIF4G2, EIF4H, EIF5, EIF5A, ELP4, ENO1, ERBIN, ERC1, ESPL1, ESYT1, ETF1, EXOC3, EZR, FAAH2, FABP5, FAM114A2, FAM91A1, FASN, FHOD3, FKBP4, FLNA, FLNC, FOCAD, FOXK2, FUS, GAPDH, GCHFR, GEMIN5, GIGYF2, GLMN, GMPS, GNL2, GOLGA6A, GOLGA6L2, GPC2, GPR161, GSDME, H1-0, H2AC11, H2BC18, H3-4, H4C1, HAS1, HAUS6, HCFC1, HDLBP, HINFP, HNRNPF, HNRNPH3, HNRNPK, HNRNPM, HSP90AA1, HSP90AB1, HSPA1A, HSPA4, HSPA5, HSPA6, HSPA8, HSPB1, HSPH1, IBTK, IFIT5, IFT74, IL18, INKA2, IPO7, IRAK1, ITSN2, JPT1, JUP, KDR, KEAP1, KNL1, KRT18, LAMP1, LARP1, LASP1, LCP1, LDHA, LGALS1, LIMA1, LPP, LRPPRC, LYPLA2, MAGEA4, MAGED2, MAP4, MAP4K4, MAST4, MCCC1, MIF, MISP, MPDZ, MPRIP, MRE11, MRTFB, MTR, MYH9, MYO1B, N4BP2, NACA, NANP, NAP1L1, NASP, NCAPH, NCK1, NES, NIBAN2, NOB1, NPM1, NSFL1C, NUCLEOLIN, NUDC, NUDCD3, NUDT5, NUMB, NUMBL, NUP214, OBSCN, OSBPL1A, PABPC1, PAGE2, PAICS, PALM2AKAP2, PC, PCBP1, PCBP2, PCCA, PCCB, PCNP, PDAP1, PDCL, PDCL3, PDE6C, PDIA6, PDLIM4, PDLIM5, PDZRN4, PEA15, PFDN2, PFDN5, PFDN6, PFN2, PGAM1, PGRMC2, PIH1D1, PKM, PLEC, PLEKHA5, PLIN3, PPID, PPL, PPP4R1, PRDX1, PRDX4, PRDX6, PREX1, PRRC2C, PSMD1, PSMD2, PSMD4, PSMD8, PTPN2, PUF60, PXN, RAB11FIP5, RACK1, RAN, RANBP2, RANGAP1, RARS1, RFX5, RPAP3, RPL10, RPL13, RPL14, RPL15, RPL18, RPL18A, RPL24, RPL4, RPL6, RPL7A, RPLP2, RPS2, RPS23, RPS3, RPS3A, RPS6KA1, RTL9, RTN4, RUVBL1, S100A10, SAFB, SAP30BP, SART1, SCAF4, SCRIB, SEH1L, SERBP1, SERPINB12, SH3PXD2B, SHC1, SKA3, SLC25A5, SLK, SMARCE1, SMG8, SNAP23, SNAP25, SNAP29, SNX1, SON, SP1, SRP68, SRSF11, SSB, SSH3, SSX2IP, ST13, STAT1, STAT3, STAT5A, STAU1, STIP1, STK11, STK38, STMN1, STRAP, SUGT1, TAF7, TAGLN2, TANGO6, TBC1D8, TCF7L2, TCHP, TCP1, TIPRL, TJP1, TLN1, TNS1, TOX4, TPR, TRIP6, TTC1, TTC3, TTC4, TTF2, TUBA1B, TUBA1C, TUBA3E, TUBB, TUBB3, TWF2, TXN, TXNDC9, TXNL1, UBAP2, UBAP2L, UBC, UBE2O, UBE2V1, UNC45A, USP14, USP15, USP3, VARS1, VBP1, VCPIP1, VDAC2, VIM, WDR33, WDR5B, WIPI2, WWOX, XPO5, XRN1, YKT6, YWHAB, ZBTB21, ZBTB33, ZGRF1, ZNF185, ZNF445, ZNF532, ZYX
